Source: Rummagene, which extracts columns of genes from supplementary tables. Genes are given as human symbols even where the study used another organism, and not in the table's order.

Genes (56): MPEG1, CD177, ACTA2, SRGN, MYO1F, JAML, PTK2B, VPS37B, CISH, IRF9, TES, CASP8, COTL1, FAM107B, TGM1, PTPRC, NINJ1, FYB1, CCR1, CXCR2, CARD19, HMGB2, PILRA, COX17, TALDO1, CD53, CSF3R, TMED5, C5AR2, GM2A, NSD3, RSRP1, RARA, CD52, FTL, EIF5A, RAC2, XBP1, KLF2, SESN2, NEURL3, RAB44, EGLN3, TMSB4X, CD47, RHOH, P4HB, MMP9, TXN, HMOX1, OAS3, NR4A1, ADAM19, RGCC, RNASEL, MSRB1
Column: res-138-e326438-s002.pdf-0-GM20754

Genes (54): CASS4, MYADM, ESD, SLPI, MIDEAS, GSAP, SP100, CSF1, STEAP4, CLEC7A, MPZL3, TNFAIP3, HSP90AA1, NFKBIE, OSGIN1, ZFP36L2, TAGLN2, TMEM71, PCYT1A, MILR1, HP, CSTB, IPCEF1, NFKBID, N4BP2, PGD, SRXN1, ID2, RELB, MCTP2, CDK11B, HEATR1, POMP, CXCR4, LUC7L2, CNOT6L, CHD4, MYO1D, NLRP12, DNAJB9, FGL2, RAF1, DENND4A, RFFL, PRR5L, GCLM, CCRL2, HACD4, DACH1, RNF144A, LTB4R, ZFAND5, PARP14, JAK2
Column: res-138-e326438-s002.pdf-3-NEAT1

Genes (54): ECPAS, GADD45A, CXCR1, MAN2B1, MYO9B, IRF7, TNRC6B, SCNN1A, INPP5A, HILPDA, SNAI1, STAMBPL1, CREB5, TRAF1, STARD7, TOR1AIP1, GLA, TRPM2, PPP1R10, TIMP2, BTBD9, OAS2, CASK, ISYNA1, OSM, KLF7, IL4R, GPR35, DCLRE1C, PRNP, RNF114, DEGS1, ABR, BAZ2A, ST3GAL1, ATG3, SOD2, PTEN, IL18RAP, SAMHD1, NCOR1, CDKN2D, NUP155, SUN2, LAMB3, FNIP2, FOSB, DNAJC8, AMN1, ENTPD3, LRRFIP2, METRNL, PGK1, CCPG1
Column: res-138-e326438-s002.pdf-5-CD300A

Paper: PMC12822775
